Paper: PMC12271374
Source: Rummagene, which extracts columns of genes from supplementary tables. Genes are given as human symbols even where the study used another organism, and not in the table's order.

Column: 41598_2025_10876_MOESM2_ESM.xlsx-Table_S1-Unnamed_1
Genes (1114): CALR, SCTR, KIR2DS4, CGA, TRAF3, SSTR1, NOS2, IL18R1, GDF5, PCSK1, TANK, NPPB, TYMP, GMFB, ACTG1, NFAT5, RLN3, CHP2, MAPK8, GLP1R, IL3RA, CGB5, GRP, TNFSF4, ADCYAP1R1, STC1, IFNA21, GDF7, TRH, IFNA14, CXCL16, LEFTY2, TNFAIP3, VEGFD, GHRL, CGB1, TMPRSS6, ACKR3, RARG, MCHR1, MC3R, CGB8, RXFP3, GBP2, RETN, CCK, CTSB, OAS1, INSR, PTPN11, LRSAM1, IL20, PF4, TAFA1, SEMA3B, IL37, IFNA17, SLURP1, HRG, GDF6, NPFF, VIPR1, CCL3L3, DES, IL10RB, HSPA1B, CSRP1, IFNAR2, PIK3R3, TGFB1, OPRK1, VEGFA, EED, TNFSF9, JAK2, IKBKB, FGF18, SEMA5B, PDIA3, CCL5, TNFSF15, THRB, PDF, TACR1, POMC, CCL19, OSGIN1, IL10RA, NR2E1, CRP, PYY, FGF7, HSPA4, OXTR, CSF2RA, AGRP, TNFSF13, CYLD, RLN2, CMTM3, GCGR, NR5A1, MAPK3, RLN1, CCL14, GDF15, TNFRSF10B, SAA2, BMP3, GPI, PLXNA1, DEFB104A, NAMPT, CRIM1, NRTN, TOR2A, PLXNA4, HLA-DMB, IFNB1, C5AR1, CTSS, GPHB5, GDF10, AMHR2, LGR4, TNFRSF1A, IL36A, TRIM5, TNF, IL17C, IL20RA, MALT1, NDP, PDGFB, HSPA2, F2RL1, SST, SKIC2, IGF2R, SOCS3, FASLG, CER1, SEMA3F, CDNF, HLA-B, HNF4G, FGFR4, EBI3, ARRB1, CCL22, CGB3, PNOC, APOBEC3H, RARB, IL18, CCR5, CALCR, ROBO2, GHSR, PLSCR1, FGR, GDNF, XCL2, IL17D, MX2, CX3CR1, IGF1, PIK3CA, TNFRSF8, CCN1, TLR3, ANGPT1, SEMA5A, RAC3, INSL5, TAFA2, BTC, TNFRSF11B, SRC, ANGPTL4, RASGRP1, DAXX, CXCR4, ADAR, EDN1, OGN, ESRRG, ACKR2, HLA-DPB1, HLA-E, PGR, VTN, SCG2, S100A6, DCK, SSTR5, PPARD, CCL23, BCL3, EPO, CMTM7, TYK2, ZAP70, SHC1, PTN, PTGDS, PROK1, IL16, NPPA, HBEGF, RAC2, IFNL3, FGF16, MLNR, MAPK1, PDGFA, APOH, PDGFRA, AIMP1, BMP7, MYDGF, FGF6, IL36B, BECN1, CBL, CHGA, TNFRSF11A, PENK, TGFA, IL9R, CCR6, GHR, CORT, CD40LG, CALCRL, CCL4, SBDS, ADIPOQ, GHRHR, CCN2, RNASE7, INHBE, TNFRSF10A, UCN2, HLA-DRB4, IL38, PPP3R1, PLCG1, CCL1, STAT3, MAP2K2, SEMA3D, NENF, TRIM27, MPL, PLXNB1, CCR1, FCGR3A, IL11RA, CD1D, GRN, TNFSF12, FPR2, ACKR4, AMELX, CMTM8, ANGPT4, PPP3CA, PDGFC, IFNA13, ARG2, HMOX1, CRIPTO3, RETNLB, SEMA4G, TNC, MIA, NR1H2, AGT, DHX58, CSF2, PRLHR, BCL10, ESM1, INHBC, NR1D2, TSHR, REG1A, SYK, CBLC, EGF, KCNH2, IL15RA, NEO1, KIR2DL1, NR4A1, FGA, IL2RA, CXCL5, CXCL6, CCL26, BMPR2, PDGFRL, TNFRSF9, PTK2, LOC102723407, IL6ST, ISG15, IL4, LOC102724971, TNFRSF25, ORM1, SEMA3E, TXLNA, NLRX1, CSH2, ECD, SEMA3C, PROK2, TNFRSF6B, TNFRSF10D, EDNRB, IFNGR2, FLT4, SLC29A3, EDNRA, HLA-F, EDN3, INSL3, TGFBR3, IL34, VEGFB, NCR2, IFNA8, AVPR1B, HLA-A, FGFRL1, HTR1A, PCSK2, RELA, FLT3, ITGAL, BACH2, PLAUR, NOX5, MC2R, FCGRT, IFNA7, HLA-DMA, NRP2, IGH, GNRH2, SERPINA3, IL10, CXCR5, FGF20, LTBP3, CD81, PPP3CC, CMTM6, RORC, BMP8A, CSF1R, PLXNA3, TSLP, GHRH, FGF8, MMP9, CTSE, IL25, ENDOU, ROBO1, CCR3, CCL4L2, NR2F1, CCL11, IFNA2, MUC4, LCP2, PIK3R1, RORB, PRDX2, KLRC1, FGF1, CCR7, HLA-DQA1, ACTA1, SLC11A1, KRAS, CCR10, SEMA7A, TRIM22, GPER1, HSPA5, TK2, PDYN, TNFRSF19, SOCS1, AQP9, CD320, IFNA5, CCL15, LIFR, CD247, TNFRSF17, NDRG1, MASP2, CRHR1, SDC3, S1PR1, IRF1, CXCL3, CHUK, IL31, CBLB, MCHR2, GPR17, XCR1, PRL, KIR2DS1, INHA, IFNLR1, CAMP, OPRD1, CXCL14, IL20RB, GRB2, FIGNL2, TNFSF11, AREG, CLEC11A, EPOR, IL12B, ADIPOR1, GLP2R, TNFRSF18, IL6R, PF4V1, HLA-DPA1, IL17RC, MR1, NR3C2, CCL2, FGF3, MET, PTH1R, LTA, CD4, SDC1, SEMA4A, IL18RAP, ACVR2A, FLT3LG, CMTM2, FCGR3B, CMTM1, NR3C1, MDK, FGF22, TXK, SHC3, CMA1, UCN3, BMPR1B, TLR8, MTNR1A, MTNR1B, ACKR1, CLDN4, LTBP4, NMBR, IL17RE, IL12RB1, LHCGR, BMP5, JUND, EREG, FGF10, EGFR, AEN, NOD1, BMP8B, IREB2, SOS2, CHP1, HTR3D, CXCR2, CXCR3, HTR3B, APOBEC3C, TNFSF13B, RXFP2, KLKB1, PRTN3, MANF, ANGPTL5, CXCL17, IL4R, PLXNB3, PAK1, CSH1, CD70, SEMA4C, GKN1, LEFTY1, STAB2, TAFA3, PGRMC2, SEMA6D, NCR1, RNASEL, SORT1, CDK4, FGF19, IFNA1, TBK1, GAL, TAFA4, MAP3K14, PTAFR, CXCR6, IL17A, TG, HGF, ESRRA, ICAM1, TFR2, FAM3D, CSPG5, HLA-DQB1, IFNA16, FSHB, BMP6, FGF21, CGB2, GNAI1, GALR2, GUCA2A, OSM, NRG2, ESRRB, IL2, GFAP, UTS2B, IRF7, INS-IGF2, NOS1, IL19, NR5A2, BST2, AMH, OPRL1, CSHL1, S1PR2, CYSLTR1, NTF4, FGFR3, ANGPTL2, AKT1, SYTL1, PPP3R2, ANGPTL6, NR1D1, BMP4, MARCO, PML, RXRA, NR1I2, CLCF1, GDF3, GAST, FGF11, VAV3, AVP, NUDT6, PPIA, MC1R, MSR1, PPY, CD14, DEFB103B, IFNGR1, AVPR2, MPO, IL22, SEMA3G, CGB7, PPARA, PLAAT4, FGF2, NRAS, C5AR2, LANCL1, TUBB3, IFNW1, IL13RA2, VAV1, NR4A2, PIK3R2, OSTN, TNFRSF13B, APLNR, PSPN, KDR, MSTN, GALP, EIF2AK2, FLT1, GCG, PTH, NFKBIZ, IL36G, PRLH, PTGER3, DEFB1, GREM2, FGF5, KITLG, INS, NFKBIB, HLA-DOA, DKK1, STING1, ENG, IL33R, ARTN, TNFRSF1B, CD1C, HLA-DRA, MAPT, GPR33, TNFRSF10C, BDNF, IFNG, INHBB, GALR3, FURIN, SCGB3A1, GDF9, CYBB, CD1E, TEK, IL3, CD1B, KIR2DL5A, NOX3, HTR3C, PTGDR, CNTFR, PMCH, CAT, IL17RD, HLA-DRB1, IL27RA, LTB4R2, VAV2, CYSLTR2, PTGER2, NFATC3, LTB4R, LRP1, PTK2B, TPT1, HDGF, CHIT1, PLXNC1, LEPR, JAK1, CDH1, ITGB2, ACVR1B, NPR1, DEFA1, CSF1, RABEP1, IL33, CALCA, INSL4, IL1A, TLR7, TFRC, CTSG, IGF1R, XCL1, CSF2RB, LECT2, HLA-G, AHNAK, PRDX1, EPPIN, SCT, C3, LAT, IL22RA2, IL26, AZU1, CRIPTO, GH1, NR2C2, OLR1, HDAC1, UCN, SEMA6B, NR1I3, CXCL10, ANGPTL1, EPGN, LALBA, CCL7, SEMA6C, PPARG, APOM, CCL16, KL, MAP3K8, UTS2, SLIT1, IKBKE, IL36R, KNG1, IGF2, TPM2, PTGDR2, SDC2, FGF17, ANGPTL3, OSMR, CCL20, CX3CL1, NFATC1, TLR1, SSTR2, FGFR2, BMP1, FGF23, NR2F6, CARD11, CD74, SP1, NGF, SEPTIN7, B2M, AKT2, LGR6, IL17RB, PTH2R, HDGFL3, CTF1, IL11, RXRG, NTF3, KIR2DL3, CCL25, CSK, PTH2, DEFA5, PTGER1, IL6, FGF4, CXCL1, MLN, FGFR1, TCF7L2, TNFSF18, NFKBIE, SEMA4B, IL5, KIR2DS5, MAPK14, ITGAV, GIP, HTR3A, NPPC, ADA2, TKFC, FYN, ICAM2, VEGFC, CCL13, ADIPOR2, CCL27, IAPP, CKLF, IL7R, NR4A3, NFATC4, IL21, INHBA, IL12A, CXCL2, ISG20, IL1R1, PTGER4, KIR3DL1, OPRM1, RNASE2, TAFA5, WNT5A, PPP3CB, LEP, ZYX, IL23A, ABCC4, CCL24, LMBR1, NRP1, GREM1, NR0B2, NFKBIA, OXT, LACRT, TYROBP, ESR1, BIRC5, SH3BP2, ROBO3, NPR3, IL13, PGF, IL21R, SECTM1, GNRHR, SHC2, CCRL2, CCR4, ISG20L2, TNFSF10, VDR, BRD8, FAM3B, ICOS, AVPR1A, GH2, FGF12, EDN2, PIK3CB, PLXNB2, ACVR1C, ADRB2, CXCR1, CCL28, RARA, IL17B, FGF9, BPHL, PDGFD, RSAD2, IGK, LIF, CRLF1, JAG2, STC2, GNRH1, GDF11, ACVRL1, PDCD1, SPP1, NMB, PTX3, HMGB1, ELAVL1, FOS, PPBP, LYN, CCL21, MC4R, HLA-DOB, BLNK, MAP2K1, FPR1, SOS1, LIMS1, IL1RAP, CD8A, BMP2, PIK3R5, TNFSF8, LTBP1, HLA-DQA2, JUN, CHGB, IFNA4, ACVR2B, IL17F, TGFBR2, RAC1, HLA-DRB5, NR6A1, PGC, SEMA6A, NRG1, KIR2DS3, TGFB2, PLA2G2A, NR2C1, PIK3CG, ADRB1, CACYBP, CMKLR1, LTB, DEFB4A, SEMG1, DLL4, CXCL9, GMFG, NR1H4, RORA, HLA-DRB3, CXCL8, SHC4, BTK, FCER1G, PLCG2, IL5RA, IFIH1, CXCL12, AGER, NFATC2, ACO1, APOBEC3F, NPY, TRHR, KIR3DL2, KLRC2, IRF9, KIR2DL2, SLIT2, VGF, SPINK5, TNFSF14, TNFRSF13C, CNTF, LTBR, ESR2, NGFR, ALB, LTBP2, GDF1, IL2RB, AZGP1, STAT1, CCL18, RXRB, NODAL, CCL3, ADM2, GNLY, BPIFA2, JAG1, HSPA1L, AKT3, CCR9, CTSL, CRH, FSHR, IFNA10, TGFBR1, VIP, HTR3E, FGF14, IL24, KIR2DL4, PTGFR, C3AR1, CD28, PTPN6, VIPR2, IL9, BMP10, NCR3, KLRK1, PDK1, CD40, THPO, GIPR, QRFP, IDO1, APOBEC3A, IGL, IL27, CREB1, CTLA4, CALCB, FAM3C, GPR32, CCL8, CD79B, CANX, RABEP2, F2R, CD1A, RXFP1, CCL3L1, MASP1, TNFRSF12A, PLXND1, HAMP, NR2E3, IFNAR1, NEDD4, PLXNA2, IL36RN, CRLF2, IL31RA, IL32, ANXA6, HFE, PTGS2, NRG4, IL23R, TSHB, RNASE3, IFNK, BMPR1A, SAA1, THRA, IL1B, IFNE, IL1R2, IL7, HLA-C, PDGFRB, APLN, HSPA1A, CCL17, CST4, IFNL1, DDX17, NRG3, NFKB1, PLAU, IL15, IFNL2, CCL4L1, TGFB3, CMTM4, AMBN, SEMA3A, TNFRSF4, IKBKG, GRK2, CRHR2, TIE1, HCK, PRKCQ, CXCL13, CCN3, CD8B, ANGPTL7, IFNA6, KLRC3, IL2RG, IRF5, TNFRSF21, DUOX2, VCAM1, OGFR, CXCL11, AGTR1, GDF2, MIF, SEMA4D, FGF13, SOD1, CMTM5, C5, ILK, AGTR2, HTN3, IL17RA, HRAS, IL1RN, IL13RA1, AR, PRLR, VIM, LYZ, LGR5, CSF3, DEFA3, PIK3CD, PPP4C, LCK, BMP15, ADM, NTS, CD79A, IL12RB2, SDC4, UNC93B1, INSL6, CSF3R, SEMG2, PTHLH, GPHA2, PROC, CD86, HNF4A, IL22RA1, ELN, DMBT1, NR0B1, LHB, NR2F2, NCOR2, NR1H3, KLRD1, HSPA6, TAC1, CRLF3, SEMA4F, TNFRSF14, FCN2, CCR8

Column: 41598_2025_10876_MOESM2_ESM.xlsx-Table_S4-Table_S4_The_53_intersecting_Immunity-related_genes_IRGs
Genes (53): CXCL2, PTH1R, CCL4, NR1I2, CCL19, MASP2, HAMP, TSLP, VIPR1, MARCO, MAP2K1, PGC, EDNRB, IL1RAP, LYZ, KLKB1, DKK1, HGF, LIFR, CCL20, FOS, CXCL14, LECT2, ROBO1, FGA, CXCL12, DEFB1, CCL2, NR4A2, SPP1, IGF1, NGFR, ESR1, GREM2, STAB2, CCL21, CRP, ESM1, TEK, IL13RA2, IL33R, CD1D, FCN2, MASP1, GHR, CXCL6, IL33, PPBP, TRIM22, FGFR2, ANGPTL6, NR3C2, NR0B2
